Paper: PMC10552690
Source: Rummagene, which extracts columns of genes from supplementary tables. Genes are given as human symbols even where the study used another organism, and not in the table's order.

Column: szad051.nxml--Genetic_mutation
Caption: (Tables 1–8). The genetic mutations in the groups were not homogenous and similar (Tables 1–**7**)  Demographic characteristics and anatomical follow-up parameters of Group 4 (natural course)Time1RHOPCARERPGRUSH2APDE6BBBS2RP1BBS6TULP1EYSABCA4
Genes (11): ABCA4, BBS2, EYS, MKKS, PCARE, PDE6B, RHO, RP1, RPGR, TULP1, USH2A
